Source: Rummagene, which extracts columns of genes from supplementary tables. Genes are given as human symbols even where the study used another organism, and not in the table's order.

Genes (12): HLCS, OSBPL8, TUBA3C, MED13L, EED, CDC42, LYPLA2, NDUFB1, PKP4, USP5, ACTB, SSR1
Column: cin-10-2011-233.nxml--Gene_symbol
Caption: of 12 different genes (or 13 different transcripts), all of which are listed in **Table 1**  The 12 genes (constituent variables) of the three prognostic biomarker models (F1, F2, and F3), ranked according to their ROC AUC value. Their significant differential expression [over-expression (↑) or under-expression (↓)] as observed in the NR/STS group relative to the R/LTS group is shown, along with their Affymetrix transcript number, symbol, name, function/process, known gene interactions, and known drug/chemical/hormone interactionsLYPLA2ACTBMED13LTUBA3CCDC42OSBPL8SSR1PKP4EEDUSP5HLCSNDUFB1

Paper: PMC3201114
